Paper: PMC11937681
Gene lists read by software from the paper's tables and supplementary files (Rummagene). Names were converted to human gene symbols, whatever the organism studied; row order is not kept.

Column: main.nxml-Table_1-Gene_Id
Genes (35): SESN2, ECM2, SLC7A11, ASNS, TRIB3, IER3, IRAK2, DDIT3, DDIT4, SLC1A4, PMAIP1, ZNF488, CTH, SLC6A9, CHAC1, PPP1R15A, HSPA8, INHBE, VEGFA, HSPA1A, ATF3, CYP1A1, HSPA1B, TNFAIP3, ADM2, MAFF, CXCL8, TSC22D3, STC2, PSPH, GDF15, PCK2, HOXB9, NUPR1, KLF4
